Paper: PMC8762969
Gene lists read by software from the paper's tables and supplementary files (Rummagene). Names were converted to human gene symbols, whatever the organism studied; row order is not kept.

Column: 12929_2022_789_MOESM7_ESM.xlsx-Top_proteins-Unnamed_3
Caption: ranked by largest based on a confidence score in mass spectrometric assays (Additional file **7**)  Additional file 7: Table S5. The top proteins specific to SLCO4A1-AS1 identified in sense RNA group bands at approximately 100 kD and 35 kD by Mass Spectrometry analysis
Genes (173): AARS1 ABHD10 ACTN1 ACTN4 ALDH18A1 ALDOA ANXA1 ANXA2 ANXA5 AP2B1 AP3B1 ARPC2 ASPH ATAD3B ATP1A1 ATP1B3 ATP2A2 ATP5F1C ATP6V0A2 CAPNS1 CAPZA1 CAPZA2 CCDC50 CD44 CDK2 CHERP CLPTM1 CNN2 COPB2 COPG1 CPT1A CTNND1 CUL4B CYB5R3 CYC1 CYRIB DBN1 DDX21 DDX23 DDX3X DDX46 DECR1 DHX15 DNM2 EFTUD2 EIF3B EIF3CL EIF3I EMC1 ERLIN1 ESYT1 ESYT2 ETFA FBL FBLL1 GAPDH GNB2 HELLS HNRNPA1 HNRNPA2B1 HSD17B11 HSP90AA1 HSP90AB1 HSP90B1 HSPA4 HSPA5 HSPA8 HSPA9 IMMT IPO5 ITGB1 JUP KHSRP KPNB1 LDHA LDHB LIMK2 LONP1 LRRC59 MATR3 MCCC1 MCM3 MCM4 MCU MDH1 MDH2 MELTF MISP MLEC MOV10 MVP MYO1C MYO1D NAT10 NDUFS3 NIFK NIPSNAP1 NOP2 NPEPPS NQO1 NUCLEOLIN NUP93 OGDH PARP1 PC PCCA PDCD6IP PDLIM1 PFKM PFKP PGAM5 PHB2 PLEKHF1 PLSCR1 PPA1 PPIG PPP1CA PPP1R12A PPP1R9B PPP2CA PRPF40A PRPF6 PSMD1 PSMD8 PSME3 PYCR1 RAI14 RBM25 RBM27 RPL6 RPL7 RPLP0 SART1 SDHB SEC23B SF3B2 SFXN1 SIPA1 SLC25A1 SLC25A11 SLC25A5 SNRNP40 SPECC1L SRPK1 SRRM1 SRSF10 SRSF5 SSR1 STT3B SUCLG1 SULT1A4 TAOK1 TBL3 TCF25 THRAP3 TJP3 TNPO3 TOP1 TPI1 TPM2 TPM3 TRA2A TRA2B UBA1 UHRF1 UNC45A UPF1 USP10 VCL VCP VDAC3 XPOT XRCC5

Column: 12929_2022_789_MOESM7_ESM.xlsx-Total_Protein_ID-Gene_names
Genes (215): AARS1 ABHD10 ACTN1 ACTN4 ALDH18A1 ALDOA ANXA1 ANXA2 ANXA5 AP2B1 AP3B1 ARPC1B ARPC2 ASPH ATAD3B ATP1A1 ATP1B3 ATP2A2 ATP5F1B ATP5F1C ATP6V0A2 CAND1 CANX CAPNS1 CAPZA1 CAPZA2 CCDC50 CD44 CDK2 CHERP CLPTM1 CNN2 COPB2 COPG1 CPOX CPT1A CSNK2A1 CSNK2A2 CTNND1 CUL4B CYB5R3 CYC1 CYRIB DBN1 DDX21 DDX23 DDX3X DDX46 DDX5 DECR1 DEK DHX15 DHX9 DNM2 EEF1A1 EEPD1 EFTUD2 EIF3B EIF3CL EIF3I EMC1 ENO1 ERLIN1 ESYT1 ESYT2 ETFA EZR FBL FBLL1 FSCN1 GAPDH GNB2 GNL3 HACD3 HELLS HNRNPA1 HNRNPA2B1 HSD17B11 HSP90AA1 HSP90AB1 HSP90B1 HSPA4 HSPA5 HSPA8 HSPA9 HSPD1 IGF2BP3 IMMT IPO5 ITGB1 JUP KHSRP KPNB1 KRT18 LARS1 LDHA LDHB LGALS8 LIMK2 LONP1 LRRC59 MAGT1 MATR3 MCCC1 MCM3 MCM4 MCU MDH1 MDH2 MELTF MISP MLEC MOV10 MT-ND4 MVP MYO1B MYO1C MYO1D MYO6 NAT10 NDUFA9 NDUFS3 NIFK NIPSNAP1 NOP2 NPEPPS NQO1 NUCLEOLIN NUP93 OGDH PARP1 PC PCCA PDCD6IP PDLIM1 PEX14 PFKM PFKP PGAM5 PHB2 PKM PLEKHF1 PLSCR1 PPA1 PPIG PPP1CA PPP1R12A PPP1R9B PPP2CA PRPF40A PRPF6 PSMD1 PSMD8 PSME3 PYCR1 RAB11FIP1 RAI14 RBM25 RBM27 RPL6 RPL7 RPLP0 SART1 SDHB SEC23B SF3B2 SFXN1 SIPA1 SLC16A3 SLC25A1 SLC25A11 SLC25A3 SLC25A5 SLC3A2 SLC75A1 SNRNP40 SPECC1L SRPK1 SRRM1 SRSF10 SRSF5 SSR1 STT3B SUCLG1 SULT1A4 TAOK1 TBL3 TCF25 THRAP3 TIMM50 TJP3 TNPO3 TOP1 TPI1 TPM2 TPM3 TRA2A TRA2B TRIM72 TUBA1C TUBB TUFM U2AF2 UBA1 UHRF1 UNC45A UPF1 USP10 VARS1 VCL VCP VDAC3 XPOT XRCC5 YTHDF2

Column: 12929_2022_789_MOESM7_ESM.xlsx-Total_Peptides-Gene_names_y
Genes (180): AARS1 ABHD10 ACTN1 ALDH18A1 ALDOA ANXA1 ANXA2 ANXA5 AP2B1 AP3B1 ARPC1B ARPC2 ASPH ATAD3B ATP1A1 ATP1B3 ATP2A2 ATP5F1B ATP5F1C ATP6V0A2 CANX CAPNS1 CAPZA2 CCDC50 CD44 CDK2 CLPTM1 CNN2 COPB2 COPG1 CPT1A CSNK2A2 CTNND1 CUL4B CYB5R3 CYC1 CYRIB DBN1 DDB1 DDX1 DDX21 DDX23 DDX46 DDX5 DECR1 DEK DHX15 DHX9 DNM2 EEF1A1 EEPD1 EIF3B EIF3CL EIF3I EMC1 ENO1 ESYT1 ETFA HELLS HNRNPA1 HNRNPA2B1 HSD17B11 HSP90AA1 HSP90AB1 HSP90B1 HSPA5 HSPA8 HSPD1 IGF2BP3 IMMT IPO5 ITGB1 JUP KHSRP KRT18 LDHA LDHB LGALS8 LONP1 LRRC59 MAGT1 MATR3 MCM3 MCU MDH1 MDH2 MELTF MISP MLEC MOV10 MT-ND4 MVP MYO1B MYO1C MYO1D MYO6 NAT10 NDUFA9 NDUFS3 NIFK NIPSNAP1 NOP2 NPEPPS NQO1 OGDH PARP1 PC PCCA PDCD6IP PDLIM1 PEX14 PFKM PFKP PGAM5 PHB2 PKM PLEKHF1 PLSCR1 PPA1 PPIG PPP1CA PPP1CC PPP1R9B PPP2CA PRPF40A PRPF6 PSMD1 PSMD8 PSME3 PYCR1 RAB11FIP1 RAI14 RBM25 RBM27 RPL7 RPLP0 SART1 SDHB SEC23B SF3B2 SFXN1 SIPA1 SLC16A3 SLC25A11 SLC25A3 SLC25A5 SLC3A2 SNRNP40 SPECC1L SRPK1 SRSF5 STT3B SUCLG1 SULT1A4 TAOK1 TBL3 TCF25 THRAP3 TIMM50 TJP3 TNPO3 TOP1 TPI1 TRA2A TRIM72 TUBA1C TUBB TUFM U2AF2 UBA1 UHRF1 UNC45A UPF1 USP10 VARS1 VCL VCP VDAC3 XRCC5 YTHDF2
